Paper: PMC12520672
Gene lists read by software from the paper's tables and supplementary files (Rummagene). Names were converted to human gene symbols, whatever the organism studied; row order is not kept.

Column: jci-135-193566-s065.xlsx-Circulating_Neutrophils-gene
Genes (1284): TET2, TGFB1, BPI, ATP5MG, JMJD1C, PPP1R3B, AHCTF1, TXNIP, PDLIM7, NABP1, LRCH4, RELT, AMD1, GNAQ, ZNF394, EIF4A1, USP8, NCOA1, ATP2B1, MTPN, HECA, BTG2, AKAP13, NRBF2, RIN3, PTPRC, CWC25, CSRNP1, DGAT1, ARFIP1, FCGR2A, EGR3, RPL9, SLC25A37, BAZ1A, DDX5, FAU, RPS27, PHF3, SH3BGRL, SARAF, NDE1, VIM, PELI2, DENND5A, KDM6B, ARID1A, ARF6, NMI, MAP3K1, CCDC71L, FOXP1, RPS3A, SH3BGRL3, IRAK3, PHACTR1, GIMAP4, GLIPR1, NCOA2, OGT, TBXAS1, SP100, S100A8, ACSL4, CST7, FNBP1, ZNF281, TNFAIP3, SP3, ATP6V0E1, CDC50A, PTP4A2, XPO6, KLF6, ERBIN, CST3, RPS21, MSL2, ASAP1, RPS9, RPL18, YWHAZ, SDCBP, PSMA7, DNAJC3, CTBS, TALDO1, CLIC1, UBE2J1, GRINA, TRIM22, SSH2, ATF4, H2AC19, LPCAT2, RNF213, IGSF6, RBM8A, TRIP12, GK, HNRNPDL, ATM, TMEM123, SIRPB1, PPP1R2, FNIP1, FAM133B, CLEC7A, RAB14, WWC3, RPS10, IRF1, SAT1, NCF4, RAB10, RGL2, P2RY13, OSBPL8, PTPRJ, HLA-A, ITGAM, DIP2B, TCIRG1, CYBA, CKAP4, SBNO2, RAB8B, SIRPA, NLRP1, RNF10, S100A6, IL2RG, INPP5D, SOD2, PDZD8, E2F3, NDUFA13, MIER1, SCAF11, NOTCH2, NINJ1, PER1, C1orf162, RAF1, OAZ1, FCGR3A, CAPG, ATP6V1B2, HRH2, USP32, RC3H1, SYNE2, SYNE1, RCN3, GRK2, RSBN1L, HIPK1, G6PD, CD44, KCNJ15, CDC42SE2, STAT3, CHMP5, GNAI2, PLK3, RPS4X, SHOC2, RPL39, SLC40A1, PBX2, PNPLA2, MAT2B, SETX, NARF, RNF145, SPOPL, CEACAM8, STK40, NUAK2, RHOB, IRS2, LMTK1, EGR1, NHSL2, PYCARD, MEFV, ACOX1, SAMD4B, EDEM3, RPL29, DDIT3, IL6R, CYRIA, WNK1, CFLAR, HNRNPC, CREB5, IDI1, AP5B1, RBM5, SLC6A6, ABCA7, RPL24, RPS29, TOPORS, S100P, DBNL, TNFRSF10C, RPS13, SEPTIN7, SERINC1, RP2, PPP1R12B, DAPP1, MID1IP1, HMGN1, PRKCB, AFF4, LCP2, HLA-C, NCKAP1L, TMSB10, ADAM10, PHC2, ADAM8, ANXA3, CALM3, TGFBR2, SMARCA2, GBP2, S100A9, SLC11A1, EIF4E3, KDM5A, ELMO1, JUN, AKNA, OSTF1, RTN4, RABGAP1L, FTH1, TRIB1, MYO1F, CIRBP, CYBB, MT-CO1, FRY, MOB3A, CPNE3, ALPL, PSME1, CR1, ACTB, ARPC3, PCMTD1, CAMP, PPP2R2A, RPS16, PSEN1, BIN2, SNX6, DDX21, N4BP2L2, TNRC18, MYH9, RPS6KA3, HSH2D, CPEB4, PILRA, BTF3, RICTOR, EVI2A, RASGRP4, SAP30, ARPC4, STAT1, PLXNC1, SLA, HSP90AA1, PLSCR1, CSTA, RPS6KA1, PFN1, TLE3, IL1RAP, IFITM2, RPS18, CELF1, IQGAP2, COX8A, ARL6IP5, SET, TLR8, GPBP1, SP110, ITM2B, HMGN2, FCGRT, LITAF, ATP6V1A, IGF2R, MKNK2, KPNA4, RPL6, SPTLC2, VNN2, S100A10, RBM23, ETS2, FAM53C, DMXL2, CCDC88B, NBEAL2, INTS6, ATP5MJ, NIBAN1, PKN2, TRIM38, ANAPC16, NAIP, CLEC2B, HIPK3, NR3C1, GAB2, NCF2, TCF25, MAP2K3, RPS11, CD53, RBM47, MT-ND4L, SEC14L1, KLF2, CCNH, SERINC3, CXCR4, IL1RN, MBP, KMT2C, SKAP2, ZFP36, RPL22, SVIP, ARHGAP27, R3HDM4, NUP50, NFIL3, H2BC21, TRIM33, MAP3K11, GSR, TMSB4X, WIPF2, TMCC1, CXCL8, DCP2, DUSP1, CAPZA2, JAK2, SGK1, BACH1, ST8SIA4, REL, KMT2E, MED13L, PPIF, SIPA1, PIK3AP1, REEP5, CREB1, PSTPIP1, STX3, GBP1, PLCG2, ARHGDIA, G0S2, DTX3L, EP300, PPP4R2, NFKB2, NTNG2, RPL23, RPL3, CYTH4, MAP1LC3A, TBC1D10C, TNFSF10, FKBP8, RPL36, RPL18A, IFI16, RPS27A, MPZL3, SPTY2D1, FAM91A1, TECPR2, TNFAIP2, ICAM3, GRN, GPR155, GMFG, PELI1, GSN, TMEM154, RPS24, N4BP1, SH3GLB1, S100A12, ST3GAL2, MEGF9, AGO4, NAMPT, C3AR1, GAPT, STEAP4, CDA, FRAT2, PDE4B, C16orf54, TMX4, APBB1IP, PPTC7, ROMO1, SNX10, PTMA, CCNL1, ADAR, JAML, AGFG1, GIT2, ACTR2, VAMP2, PCBP1, RAD23B, SRPK1, RPLP1, SLC2A3, MMP9, TAPBP, ETF1, VCPIP1, STAT5B, NUMB, EIF4A3, SENP6, RGL4, EIF5, BBLN, TNFRSF1B, OAZ2, SNX18, RESF1, EMB, NICOL1, TREM1, GNB1, USP10, IER2, PPP4R3A, CAST, HNRNPA2B1, POLR2L, CBX3, RAB1A, CERT1, NACA, TYROBP, MAPK14, TUBA1B, RPL23A, PITPNA, ZFP36L2, CREBRF, LGALS1, FCN1, SYK, CASP1, IFITM3, PHIP, TRANK1, NCOR1, CHP1, RETN, RXRA, RPL35, HAL, TLR6, GMIP, TOX4, CAB39, UBA52, YIPF3, SRSF5, MT-CO3, TNRC6B, RBP7, UQCR10, NFKB1, ACSL1, ATG2A, CSK, HLA-F, RAC2, PHOSPHO1, CFD, CAMK1D, ARID1B, KLF13, SRSF9, ZMYM2, RNASEK, PTAFR, MFN2, PMAIP1, RIPOR2, SF1, SOS2, FOSB, SELPLG, ME2, NCOA4, CSNK1A1, MT-ATP8, TNIP1, FKBP1A, MDM2, RFLNB, HLA-E, GRB2, TDP2, ULK1, RPL14, LAPTM4A, CELF2, XRN2, ABHD3, PAFAH1B2, DDX3Y, PYGL, CLC, RIOK3, JAK1, KRAS, DNAJB1, AZIN1, EEF1D, ATP6V0B, DUSP6, RNF166, CDKN1B, RILPL2, RPL13A, BASP1, SPOP, PRKDC, H3-3A, IPMK, TLR2, LCN2, ARHGEF2, MT-ND2, EIF1B, SLC43A2, PRAM1, PPP2R5C, SH3BP2, MYLIP, FLOT2, JAK3, H2BC18, NADK, COQ7, HERC4, PCMT1, COTL1, ZNF217, RPS12, KDM4B, MYL12B, PAPOLA, SLC15A3, COX7A2L, BPTF, PTK2B, MNDA, CCNJL, RGS2, KIAA0232, SKIL, FAM8A1, STX7, SNX3, RPS14, ASAH1, ZC3HAV1, NFAM1, PRMT2IP, MMP25, TNFRSF1A, BCL3, RSBN1, DEFA3, PROK2, SLC38A2, RPL32, MARF1, LY96, EIF2AK2, RNF44, AMPD2, APMAP, RPS23, TERF2IP, ARHGAP26, CHST15, IRF2, NDUFA1, TKT, KANSL1, ATP5MK, RPS7, PTBP3, STXBP3, TNFRSF14, CHD2, CNN2, LYZ, COXFA4, GPR160, DGAT2, PUM1, CTBP2, ADSS2, STXBP2, PIK3CD, SLC12A6, LAMTOR5, TPST2, TRIM8, POLR2A, ZMAT2, CDK19, SERPINA1, HSPA5, SOCS3, RGS19, NFKBIA, STAT6, IL17RA, GCA, TAGAP, GAPDH, GPSM3, CORO1A, DEF6, SRGN, WDR26, ARHGAP25, CYB5R4, CSF2RB, RPL37, FKBP5, FOS, CPPED1, RACK1, PECAM1, G3BP2, NFE2, UBALD2, DDX6, SMCHD1, HIPK2, RPL7A, TP53INP1, YME1L1, HYCC2, FBXL5, VPS8, CYTIP, IFI6, SEC62, CEACAM4, STK17A, MT-ND1, LPAR2, SERPINB1, FOLR3, MCEMP1, DOK3, SMAP2, PCNX1, TNFSF13B, ARHGAP30, APLP2, KLF7, ORAI2, RPS19, RPL30, HNRNPH3, PLAUR, RAB3D, SULT1A1, MAP3K2, ACAP2, RALGAPA2, YY1, SHKBP1, SRPK2, SNAP23, LST1, PAK2, GLT1D1, GOLM2, ARHGAP45, ENO1, HCK, FES, LTB, CTSD, KDM2A, SNRK, LPIN2, ELL2, OSBPL11, CD48, NFKBIZ, TSC22D3, OGA, SUSD6, PLBD1, ITGAX, TMBIM6, SYAP1, IFIT3, APAF1, HAPSTR1, TIMP1, PACSIN2, DYNC1LI1, ZFAND5, UGCG, HBA1, DNAJA1, TNFAIP6, RALBP1, HEBP2, RPS2, MAPRE1, SULF2, ATRX, CYTH1, STK17B, PLEK, MAP3K8, PACS1, EEF1A1, CARS2, PGGHG, CFP, PLCB2, MOSPD2, NFKBID, ADGRE2, JDP2, OST4, KIDINS220, TMUB2, CEP63, PDCD10, UVSSA, RNF149, RPS20, HNRNPF, BCLAF1, CHI3L1, ANXA11, UBL5, MYL12A, NR4A2, UBE2R2, TUBA1A, TOB1, TPR, RAB11A, RPL12, SP1, PFKFB2, MT-ATP6, ZNF652, TSEN34, PRDX5, MSL1, LRG1, NSFL1C, TMEM120A, FNDC3B, BICD2, ZNF207, MPEG1, AFTPH, MKLN1, VCL, TMEM170B, ARID4A, CSGALNACT2, PADI4, DPEP2, XIAP, CASC3, CHMP2A, ANKRD44, ZEB2, VMP1, MED25, COX6A1, TCP11L2, RBM3, C6orf62, WIPF1, TXN, CAPZA1, GNAS, NBR1, SULT1B1, SLC16A3, ETV6, WDR82, FGFR1OP2, VNN1, FOXO3, PARP8, TRA2A, UBE2W, SLC44A2, TLR1, SPAG9, PARP14, CASP8, KAT6A, YWHAB, ZBTB7A, PARP9, ATG16L2, ATXN1, IL13RA1, GABARAPL1, ANKRD13D, MSL3, CYFIP2, GNG5, CD24, ASH1L, XRN1, HCST, UBR4, MAP3K3, LILRA5, LGALS3, PFKFB3, SNX27, IL1R2, NPEPPS, CPD, FAM177A1, SERP1, CCR1, C5AR1, PRR13, MSN, PSAP, LAMP2, IL18R1, ATF7IP, CDC42EP3, NOP10, TSPAN14, OGFRL1, EPB41, RHOG, CLEC4E, RPL10, PJA2, TSPO, SAMSN1, RAB11FIP1, FCER1G, TRAPPC1, LCOR, RPL34, IL18RAP, PIAS1, NIPBL, PPP1R9B, MLF2, MT-CYB, CLEC12A, FCGR3B, SCLT1, C5AR2, C11orf58, COX17, NUP153, SQSTM1, MARCKS, POMP, MARCHF7, DAZAP2, ACAP1, TOR1AIP1, RNF19B, RERE, PXN, ARRDC3, ARHGAP4, NPC2, ZNF148, EIF1AY, STK4, MAP1LC3B, CYSTM1, TMEM165, WWP2, ICAM1, DOCK5, PGLS, CD164, CMIP, NT5C3A, SEC22B, SH3BP5, TLE4, ARID4B, NCF1, SLC15A4, SELL, RPL36AL, ZNF292, ALOX5AP, UBN1, YPEL5, MAST3, APOBEC3A, ANP32A, GOLGA7, SLC45A4, COX6B1, PPP1R12A, PPP3CA, HP, JUND, FCAR, GUK1, PURB, BOD1L1, TBL1X, ZDHHC18, PLP2, ATP5F1E, RBMS1, TMA7, STOM, RPS15A, MS4A6A, KIF1B, ADAM17, ABHD5, SRRM2, GLRX, LAPTM5, IRF2BP2, CXCR2, ARPC5, FLI1, PTGS2, RPL28, TSC22D4, MED13, GNB2, EHBP1L1, CHURC1, TFF3, JUNB, LBR, UBR2, ABTB1, RPS15, ALDH3B1, ITGB2, DICER1, BCL2A1, RPL15, MAPK1, USP4, APC, ELL, LILRB3, CRISP3, RNF141, MBD6, HBB, TOP1, PAG1, DDX17, BRD2, WDFY3, TAGLN2, H2AC6, CAT, MDM4, FUS, PHF20L1, SRSF11, IGF1R, PICALM, CNPY3, UBE2D3, PPP1R15A, MARK3, UBC, HSD17B11, FFAR2, SLC37A3, RAC1, ENY2, FMNL1, MCTP2, DYNLT1, PPM1F, UBE2B, EGLN1, SLC8A1, PPP4C, RPL37A, PIM1, TAB2, PABPC1, RARA, ATP5ME, PIK3CG, MBD5, FAR1, LYN, CEBPB, CLEC4D, ATP6V0D1, MFSD1, ELF1, HNRNPU, ATP2A3, MT-CO2, SRSF2, KIAA0319L, CHST11, TYMP, ACTG1, RASSF5, FGR, ATP6V1G1, ABI1, SAMD9, RPS25, LMNB1, ASPH, SPG21, DOCK8, MKRN1, GPCPD1, SUMO2, PPP1R10, RAD21, TYK2, BRD4, BNIP2, BCL6, PLXDC2, VASP, ATP5IF1, ADM, CLTC, RPL13, RPS6, NUFIP2, KATNBL1, MX2, MEF2A, JMJD6, RTN3, LAMTOR4, COX5B, ZFP36L1, MIA2, CALM1, GLUL, FTL, EIF1, MTMR6, RAB27A, YPEL3, POLR2J, RTF2, CNBP, FOSL2, BRI3, CSF3R, PRPF40A, DDX60L, LRRFIP1, OSGIN2, CARD8, CSNK1D, STAG2, GAS7, S1PR4, UBE2D2, SUB1, WSB1, RNF24, GBP5, CXCR1, TUT7, ANXA1, TAOK3, HELZ, CUL3, COMMD6, IFNAR1, DENND3, TAOK1, AQP9, IQGAP1, GPR27, RPL26, TAP1, TFE3, ARAP3, GNAI3, FYB1, SERF2, NFAT5, DEK, MBOAT7, ARG1, LRP10, ELOB, RPL8, JARID2, MYD88, S100A4, LCP1, RPS8, LMO4, PTPN6, PET100, RNF13, BLOC1S1, ADGRE5, PPP4R1, FAM120A, IFIT2, ERV3-1, NOTCH1, FBXO33, ZBTB18, RBM39, MIDN, FPR1, ADGRG3, SELENOK, MCL1, ZNF516, TRIM56, COX4I1, TUBA4A, VSIR, KCNJ2, CMTM6, ERGIC1, WBP2, LYST, LRRC25, LIMK2, IL4R, MAPKAPK2, TP53INP2, PHF21A, CEBPD, SORL1, ALPK1, CTSC, BAZ2B, IST1, DYRK1A, RPL17, NAGK, CFL1, CRISPLD2, CXCL1, CCNDBP1, EMP3, PGLYRP1, MYO9B, USP9X, MPZL1, PLEKHG3, IER3, IRAG2, FGD3, UPF2, ANKRD12, SPI1, JADE1, OSM, GABARAP, RPL27, PPP1R18, GPAT3, PPP1R15B, H3-3B, PSTPIP2, STK10, RNF144B, NACC2, CEACAM3, TANK, HBA2, ORM1, MYL6, ARHGAP9, CAP1, ATF6, RASA2, HSPA1A, HSPA6, UBE2D1, LTF, MMP8, IFRD1, OSER1, CD177, CYP4F3, THEMIS2, KBTBD7, C3orf62, USP15, CD93, ZFYVE16, TMEM33, RPL5, LENG8, KPNB1, STXBP5, ARHGEF40, CCND3, RUBCNL, IVNS1ABP, TRIM25, CMTM2, WASHC4, PIGX, RSRP1, VPS4B, HCAR3, MPPE1, RPL41, PIM3, SLC20A1, MGRN1, DDX3X, CASP4, ACTR3, RASSF3, NCOA3, LNPEP, UQCR11, RPS6KA5, RCSD1, LEPROTL1, CTDSP1, PPP1CB, RSF1, MOB1A, APOL6, RBPJ, HMGB2

Column: jci-135-193566-s066.xlsx-Skin_vs_Blood-Gene
Genes (2449): SEC11C, BTG3, SLC3A2, B4GALT1, TNRC6B, GOLGA4, RBMS1, PEPD, RNF114, RAPGEF1, TNFAIP3, POLE4, LRRC59, TIMM13, RIT1, HNRNPA0, MKNK2, HAPLN3, NSMAF, PIK3CA, CD84, CTNND1, BABAM1, PRKAR1A, CSF1R, CCT3, PTPN1, PRDX3, FPR3, OSER1, P4HB, PGAM1, YBX1, NOP53, ARCN1, BCL6, CLCN7, KDM6A, TXN, MSN, SPI1, PNPLA2, ITGAM, VSIR, BDP1, PSMB1, HSPH1, UBE4A, RECQL, EZR, ZFYVE16, LAMTOR4, FUOM, MAPKAPK2, SYK, MAT2B, XBP1, DPYSL2, CAMK1D, LRG1, MGST1, DDX39A, CYB5R4, BZW1, CD58, PGRMC1, CMTM2, VCPIP1, PLD3, TLE5, ABHD5, RAB18, SP110, DDT, HLA-B, FKBP2, SELENOS, MBNL1, RHOC, SNX17, VAPA, ZZEF1, HLA-DPB1, RAP1B, SP3, PTMA, PTBP3, PCBP2, BST2, ELOC, CREM, DEK, SNRPC, TFG, IL1R2, SF1, DCD, RAB20, NIPBL, H2AX, SWAP70, NPL, SRSF3, DPH3, ARMCX3, SNRPE, TIPARP, TNFSF13B, TRIM8, KDM2A, IQSEC1, TMEM126B, CHD6, RCC2, SKIL, ACADVL, COX6B1, TOMM7, IFIH1, RAB3D, CDC42, MASTL, EIF4E2, BLVRB, FMNL1, ASCC3, GPAT4, WTAP, NEK7, NUS1, TRANK1, PTK2B, CDC50A, UBE2L3, NMI, PDS5B, DNAJC3, RGS19, TPT1, SRSF6, DUSP1, ARPC5L, PCF11, PREX1, HPRT1, COX14, STXBP3, HLA-E, SLC2A6, NDUFB7, RAB11FIP1, KLF2, YWHAQ, TOR1AIP2, ADAM9, SHISA5, EHD4, NDUFB1, CALM3, LTAP1, NDRG1, USP32, P2RY13, ATP5MC3, LMNB1, IDH2, ARPC5, HMGN1, ARF6, PRDX6, NT5C2, SIVA1, FYN, GRK2, CCL3L1, PHF21A, ERO1B, BICD2, KRAS, ARHGAP25, SAMD4B, TNPO1, COXFA4L3, SGMS1, TUFM, RALA, ATF7IP, VEGFA, RNF144B, ST13, TARS1, YY1, EPB41, AKNA, ARL4A, PLA2G7, UBE2G1, SAMHD1, GNS, CXCL11, RNF24, LAMTOR3, LTB, EIF4G1, TMEM256, AQP9, NDUFAF3, GPBP1, GPR183, SIGLEC1, SEL1L, SS18, ATP6V1A, EIF3G, HLA-DRB5, TM9SF2, PHB2, LGALS9, N4BP1, FCER1G, ME2, SLC12A6, IFI35, PPP2R5A, STK17A, HLA-DMA, GSTK1, KIF1B, SGK1, HEXA, HMOX1, IL1B, NCOA4, ACSL1, KLF10, RNASE1, HMGA1, USP15, EEA1, CXCL3, ETNK1, ASGR2, HMGN3, TCP1, TBC1D1, FOXO3, ALOX5AP, CYSTM1, CRTAP, EMD, ENY2, CD99, NT5C3A, ALPK1, PA2G4, AZIN1, ZNF644, MYO1G, ZBTB44, DIAPH2, IBTK, ATP5PD, PICALM, HLA-DRB1, IREB2, PECAM1, ACOT9, PARVB, OST4, NARS1, VCAN, STIP1, TUBB, FUBP1, TOR3A, ZFAND6, PAG1, SIAH2, LSP1, KLF4, PUM2, IQGAP1, EEF1D, HMGB1, PTRHD1, NBDY, RHOQ, HNRNPA3, C19orf53, SLC30A7, GABARAPL2, USP12, UQCRB, FRG1, S100A4, ITPR2, ICAM3, LSM3, WNK1, SMCHD1, HERPUD1, PPP4R2, RICTOR, CAPZB, RTN3, HIPK3, SMAD4, ACOD1, CELF2, EEF1A1, GYG1, NDUFB11, CSRP1, SLC5A3, ANKRD12, SSR1, TXNL4A, TMEM14C, SLC66A2, TRIP12, TWF2, ATXN1, PHLDA2, PID1, USP18, ATP6V1B2, LILRB1, MDH1, AP3B1, GAA, SDCBP, SGK3, UBR2, NAPA, YBX3, ATP6V1F, TAOK3, C1GALT1, ABRACL, H2AC6, USP8, TCEA1, KMT2A, FAM8A1, SNRPG, ATP5F1A, ATL3, ZEB2, HPSE, EIF3E, TBL1X, DNAJB4, IFITM2, NR1D2, PRDM2, SEPTIN7, ASPH, ERLEC1, FOXP1, IL13RA1, CAMKK2, PLSCR1, HSP90AB1, LDHA, CTDSP2, LILRB3, PLEKHM2, MEGF9, CYB5A, SDF2, GMIP, KMT2E, IL7R, TCERG1, ARF4, SZRD1, ATF5, ACOX1, MEF2D, IER5L, SMCO4, RUNX3, TMBIM6, ATP6AP1, CGAS, H1-0, ETV3, STK26, MESD, VKORC1, KIAA0232, RAB11A, CCL19, SAP18, DIPK2A, FKBP8, TOB2, PLP2, NLRP3, RAB5IF, PSTPIP1, BCAT1, GLS, CPEB2, CDKN1A, ETHE1, BLOC1S2, IL3RA, ZC3H12A, PFN1, THBD, TLK1, CASP7, RGS10, IMMT, PAFAH1B2, DMXL2, ACAP2, ESD, BMPR2, RELA, MRPS18C, KLF3, RHBDF2, CTSC, IFIT2, SAT2, SRP72, GLB1, PIK3CD, AHNAK, UFM1, IFI27, PDP1, SBDS, PTPRJ, SLC43A3, JUP, RNF169, IRF8, RAP2A, TGIF1, THEMIS2, NEU1, GRSF1, RANBP1, SAMSN1, CD83, BTF3, PPTC7, HM13, STAT5B, ALDH2, WARS1, SERPINB1, TNFSF10, PARK7, NAGA, TMEM91, PRDX1, NABP1, ZFP36L1, ARPC2, ACTG1, GSDMD, MAX, OAZ2, ACTR2, CYFIP1, FAM50A, WAC, PRRC2C, AZI2, RCOR1, EIF3A, MYLIP, LILRA2, ZBTB20, SEC31A, CD63, CEBPB, PIK3CG, SLC11A2, IFI27L2, ATP1A1, SEC61G, ELMO1, SEC14L1, CCDC85B, ATP6V0A1, MSRB1, SEC61A1, TPP2, COPA, CLIC1, G3BP1, ARHGAP21, CAMK2D, PNRC1, C5orf15, HSPA1A, NPM1, PAK2, FBXL5, PCNP, EMILIN2, CCL8, APH1A, PPP2R1A, SNF8, SNRPB2, RFLNB, SERPINB9, STING1, SPTSSA, TMCC1, GLRX, PSMC5, NUCB1, GPX4, PGS1, MSR1, STXBP2, ATP5F1C, NINJ1, MGAT1, ABL2, NRAS, BTF3L4, SSNA1, MON2, NR3C1, LY6E, MYO1F, IGF2R, KMT2C, RNF141, SIGLEC10, MSL2, SYNE2, ZNF24, XIAP, LRRK2, CPVL, PTGER4, MIER1, SPATS2L, IFI30, TSC22D3, ZRANB1, EPRS1, GTF2B, HLA-DMB, RIPK2, SSU72, AFTPH, SAV1, RNF130, SLA, NBEAL2, HBEGF, RGS2, TAGLN, DNAJC15, DNAJC21, YPEL2, MKNK1, EIF4A1, PIM3, YIPF3, COX17, ARHGAP45, TRAM1, ZNF503, TMUB2, ARRB2, RAB27A, PEA15, HSPA4, FOSL2, MAP3K7CL, NDUFS7, HIGD2A, SH3BP2, VPS29, TOR1AIP1, NCOR2, ERO1A, DYNC1H1, SYNCRIP, UBE2B, STAT2, KYNU, EHBP1L1, PRR13, MPHOSPH8, TMEM50A, CD86, FBXW7, ZNF706, ARID4A, ATP5PO, STAG1, TMEM230, EIF2AK3, CD68, COX5A, IL1RN, HINT1, CUTA, OSTC, CERT1, WASF2, GLRX3, CUL5, CDK6, GCH1, PTDSS1, ZDHHC20, CHD4, TLE3, TSC22D1, BEST1, LENG8, MME, TRIM44, PAN3, LY96, SH3BP5, SYNGR2, PRMT2IP, KDSR, NPC1, CLEC7A, DSE, SLC16A10, CCNH, CSF2RA, STK38L, LRP10, SCARB2, CCDC88B, RASSF4, SNRK, IER2, NR4A2, ARAP2, GGA1, MBOAT2, SMARCC1, RHOT1, PIP4P2, HDGF, NDUFS6, RWDD1, TUBB4B, RNF13, PPIB, CNDP2, ABHD13, TMED5, KRT14, SRC, EIF2A, PTPRC, SUB1, TMEM258, HSPA13, EREG, CARD8, UQCR10, SOD2, TPMT, FAR1, PYM1, SNX2, SMARCA5, SFT2D2, FPR1, RALBP1, FBXO34, VPS28, CERS6, RTRAF, FBXW5, TMEM219, HBA2, SLC25A3, SUMO2, SAMD8, OPTN, NRDC, DNMT1, SLC1A3, CLEC10A, PTPRE, JAML, LMAN2, POLR2L, CD4, CCDC88A, DDAH2, RARA, PSMD12, HSPA8, P2RX7, PTGES3, OAS1, NDUFB2, CWC25, HSPB1, NDUFS4, SCAF11, MCRIP1, SNX18, FCGRT, CLIC4, NDUFA12, APP, CMPK2, JPT1, SRSF4, TRMT112, SNX8, CXCR1, TMBIM1, APOL6, NIN, CHML, ARHGAP26, BLOC1S6, ATP5MF, NAGK, ELF1, NANS, TRPS1, COX5B, DUSP2, SLC27A3, COX8A, ALKBH7, ATRAID, ANKRD44, TAF10, CANX, PLEK, CCPG1, CPPED1, MOB1B, BCAS2, LPAR2, GNA12, NOTCH1, PRXL2C, SLC25A28, UBA2, TMBIM4, DNAJB1, GPR155, KCMF1, FERMT3, GATAD2B, STX3, COMMD9, PDE4DIP, NAP1L1, CUL1, LPAR6, SNAPC1, PHF3, TFEC, RBX1, TAB2, GIMAP4, GRN, ZNF516, ZMYM2, GTF3C6, IGF1R, PTX3, LUC7L, NDUFA13, MRPL14, PDE4A, OSBPL8, SGMS2, TYMP, LNPEP, PLXDC2, DDX60L, CXCL9, CCT2, GMFG, NUDC, MANF, SPHK1, RB1, PTEN, ELK1, PSMD11, ZNF217, TDP2, STOM, IL10RA, PARP14, DNMBP, CYP1B1, LSM7, CDA, HPCAL1, FUCA2, KATNBL1, SELENOH, SH3BGRL3, COPS2, HLA-DQB1, ATG101, CD38, FYTTD1, PPM1K, H3-3B, PSMB6, TLR1, MANBA, MS4A6A, TMEM167B, LGALS3, DDIT4, NUB1, UFC1, PML, FBXO9, HLA-DQA2, LDLR, MFSD12, HNRNPH1, DDX18, OTUD1, PSTPIP2, CPM, IRAK3, APOL3, NCF4, EIF1AY, MAPK6, DICER1, SRRM1, CAB39, CD300LF, S1PR4, ALG13, CCNYL1, CNBP, ITGB1, TNFRSF1A, ERP44, UBE2N, BASP1, RNF38, DIP2B, NCBP2, ANXA5, RNF44, CREBBP, TAP1, SLC39A8, SDC4, ZFP36L2, PLEKHA2, CHD8, EEIG2, STX12, REX1BD, PTMS, CES1, LGALS1, DNAJB11, MAT2A, B3GNT5, OAS3, CCDC71L, RCSD1, ATP1B3, RASSF3, CALR, DHX36, LMTK1, SLC38A2, IFNGR2, PTPN6, UBA3, SPCS2, DOK2, HEXIM1, PEBP1, BTG2, TAGAP, SNRPB, BAX, CHIC2, PIK3AP1, MARCHF1, ANO6, RNASEH2C, PSMC2, HLA-DQA1, SUZ12, VAMP5, SCP2, CD302, CD48, DAZAP2, ATRX, CTNNA1, SDF4, SLC37A3, NUP62, NUP214, SERPINB6, SPOPL, PHC2, ZNF267, NUP153, FBXO7, CALU, ARID5A, PTP4A1, NECAP2, MAP3K3, EXT1, LAP3, TXN2, PPP1R10, FGD4, DDX17, CLIP1, ITSN2, TMEM106A, ARID1A, ZNF277, COX7C, ISG15, CXCL16, PDS5A, ATF3, NDUFV1, KLF13, MAFB, TNFRSF10C, VMA21, HSP90B1, SERPINB8, VEZF1, MRPL52, YWHAE, EDEM1, RB1CC1, COPS9, LIMD2, DBI, ACSL4, PBX2, PSMB2, CCRL2, FOSB, CCNI, BHLHE40, TAMALIN, SNU13, ZNF331, HSD17B10, N4BP2, GDE1, PSMB7, SFPQ, ARK2N, ARHGAP31, RTF2, TNS3, GPCPD1, IRS2, VSIG4, RRAS, PSMC3, SRSF10, LILRA5, RNF145, SVIL, EIF4EBP1, PADI2, IRF1, RTCB, ZNF385A, S100A8, AGPS, DNAJB9, ICAM1, EMP1, ARIH1, TBCB, RBMX, RAB2A, CREBL2, ADAM28, SERTAD1, ERN1, FNDC3B, SLC36A4, MMP19, NAMPT, PSMA7, NUCLEOLIN, SPAG7, TPST2, ATP5MK, KCNJ15, CYBB, EIF3D, SSH2, ALYREF, TUBA1A, USP10, PPDPF, IL4I1, EAF1, NUFIP2, DUSP10, CLEC4A, ACSL3, LPP, TACC1, IDS, FOS, SLC25A36, RYBP, CD274, POU2F1, PSMB8, PDK4, SLC25A5, EIF4E, LRP1, LIPA, CDKN2D, SMDT1, PDXDC1, ZBTB18, BNIP2, NHSL2, NFKBIE, COMMD6, ARID1B, UBE2I, CSTA, BST1, STEAP4, DHX15, TRIM21, BCL7B, CCNL1, TMEM208, TET2, R3HDM2, SDF2L1, GPR84, SLAMF8, DYNC1I2, ACTR3, KIAA0040, EIF4A2, RHOH, EEF2, AURKAIP1, CD81, DDX6, UAP1, DCTN3, TLNRD1, S100P, EIF3H, NOP56, TALDO1, PPP3CA, TNFAIP2, TCF25, NRBF2, STRAP, DAB2, MAP3K2, C3orf38, HELZ2, ACTN1, UXT, IFITM3, SENP6, PIAS2, SRP14, CDC42SE1, HNRNPA1, CBX6, RAB8A, UBC, CARD19, KIF13B, COX7A2L, USP33, VPS8, PSMA3, EPS15, FBXL3, AUP1, DAPP1, NFKB1, ASCL2, LBR, RBM33, DNAAF1, ZFHX3, CD14, GRK3, H1-10, SSBP1, ELOB, EVI2B, RNF149, PPIF, NUP58, VAMP2, HSP90AA1, FNDC3A, ERGIC3, GATAD2A, PSMB4, S100A12, SBNO1, CFP, GSAP, FGL2, AP5B1, TMT1A, ZCCHC2, RDX, PTBP1, SRGAP2C, SEC61B, METAP2, CTSL, SH2B3, ARF1, AGAP3, UBE2L6, ARHGEF2, ARL8B, LMNA, ATP5MJ, ENTPD1, BPTF, SLC25A6, AGO1, GTF2I, TKT, RHEB, FAM13B, HCK, CDK2AP2, OGT, CHST15, ZBTB10, PKN2, HAPSTR1, MRPS21, GNPTAB, ADAP2, PRKCB, LITAF, RNH1, MRPL18, IL4R, BRWD3, SURF4, NFIL3, ADD1, FAM91A1, UBP1, SELL, CD74, PNP, MRPL47, FBL, THOC2, CCL2, ATP5PF, DYRK1A, TOMM22, SEPTIN6, AIMP1, EIF3M, PAPSS2, NASP, ATP5MC2, HBP1, M6PR, SERBP1, ZFP36, AGO4, EIF4A3, WDR83OS, FKBP5, FCGR2A, AHR, SCLT1, SRI, IFI6, TRA2B, HNRNPAB, ATP5F1E, MBP, EID1, FFAR2, RGS1, TMEM170A, SLC25A37, SETX, DRAM1, THRAP3, ACTN4, NBEAL1, PLEKHO1, MRPL20, EMP3, MRPL21, LRRC8C, CREG1, BPNT2, HYCC2, FLOT1, MAPK1IP1L, MS4A7, BANF1, SSBP4, NACA, YWHAG, BORCS7, PAK1, ULK1, NDUFV2, SNX5, PACSIN2, TENT4B, MAP2K1, RBM3, CUL4B, MCUB, BLTP1, E2F3, EPB41L3, DOCK11, USP14, GLA, PRKDC, SLFN11, JOSD1, PTPA, CUL4A, NUCKS1, NOP10, TMEM71, PFDN2, NCOA1, CALCOCO2, HNRNPK, JUNB, DESI1, RIPOR2, OAF, TUBA1C, ING3, DRAP1, MICOS10, SLC11A1, TMEM154, CD151, PLEC, CALHM6, AIF1, ELK4, KDELR1, HMGB2, KAT6A, UQCRC1, NFATC3, MDH2, UBE3A, AP1AR, TANK, B4GALT5, MCFD2, NPEPPS, TBC1D14, IRF2, NDUFAB1, ANXA7, DDX42, ITGAX, NEXN, TIMM8B, ETV7, RXRA, AGO3, IL27, HADHA, ECE1, LRPAP1, PHC3, LACTB, S100A6, CD40, SMIM3, CAST, PARP8, CTSZ, BRI3, GK5, VIM, MEF2A, FGD3, SOX4, B2M, TMEM65, SETDB2, TPR, SORT1, WIPF1, NRGN, MYO5A, GNA13, AFF4, ARID5B, CPNE3, MIDN, EDEM3, TMED7, SAP30, BACH1, CTDNEP1, TGFBI, HSPA9, TMEM127, FABP5, SMARCA2, UGGT1, PHIP, CPSF7, USP9X, ACSL5, POMP, LSM5, SLC75A1, SEC22B, SNX10, UNC93B1, ILF2, RNF213, MZT2B, CTNNB1, ERH, RRBP1, TLR6, RAF1, STAT6, NIBAN2, ARHGAP30, RNASE2, TAOK1, MYO9B, LAT2, SPTLC2, UBALD2, CAPN2, LGALS2, REL, TP53BP2, COX6C, GAPDH, MARCO, CLEC2B, SCAND1, PDIA6, MAPK14, PUF60, DEFB1, TSC22D2, ADPGK, YPEL5, AREG, CCT8, TCN2, ZCCHC10, ARFGEF1, SRPK2, TMSB10, PER1, LGMN, PSMA5, GNG2, MOSPD2, CAPG, PDCD4, SPARC, ATP1B1, KPNB1, NOTCH2, HRH2, MSL3, EIF3I, ANP32B, TFRC, NXF1, CLTA, RBIS, DDX21, RALGAPA1, NDUFA6, C1orf162, PQBP1, P2RX4, USP6NL, SEC11A, FUNDC2, THBS1, UBE2R2, TTC7A, MNDA, CLN8, PPIA, PNPLA8, DCP1A, PAIP2, EZH2, IRF2BPL, ATP2A2, MAP2K3, JADE1, RAB12, LPCAT2, H2AJ, SQLE, RNF115, CR1, MBD4, CAPZA2, MS4A4A, TLR4, UBAC2, KARS1, NCBP3, HAVCR2, STK17B, EPC1, PLAC8, CASP3, TIMP1, SIRT1, PSMA4, PLAUR, SNRPA, IL17RA, IFRD1, NCOA7, SAT1, NSA2, MYD88, IVNS1ABP, AIDA, HNRNPF, TNFAIP8, KLF11, DPM3, DTX3L, UBA52, EIF4EBP2, DENND10, NDUFA10, NCEH1, MAP3K8, NFE2, PSMA2, CD36, NCF2, LRCH4, PSME2, NDUFB5, EGLN1, RNF7, CBL, RAB13, LGALS3BP, SLU7, SORL1, IFI44, FAM107B, MAGT1, SEC24A, VRK2, PGGHG, STAB1, RASGEF1B, CDK13, SSB, XRCC5, TAF9, PCNX4, CCDC69, PFDN1, ATP11A, SNX27, CNPY3, RTF1, STXBP5, PSMD2, SMNDC1, POLR1D, ARFIP1, SETD5, DENND4A, CCL7, EXOSC9, ZBTB1, PTGER2, IL6ST, PLXNC1, EIF3K, APPL1, UPP1, CLTB, STK40, ADGRE5, SH3TC1, ARFGAP3, LILRB2, SPG11, SPINT2, FNBP1, RGCC, TOMM20, GYPC, PRELID1, TSC22D4, RNF10, SELENOW, COQ7, CCL3, UBE2E1, ISG20, RNMT, PRKCD, PYGL, MICOS13, CEBPD, AKR1A1, UBE2F, ADGRE2, HYCC1, RERE, CYCS, KTN1, PLK2, PPM1B, PKM, C1orf56, DHRS7, DEDD2, GBP3, VAMP8, HDLBP, IFNAR2, YTHDC1, EIF1, LHFPL2, PDE4B, TMED9, EXOC1, ALG2, NOAZFP, DCAF12, CSTB, GPRIN3, ANKRD28, PROK2, DUSP3, DYNLL1, NONO, CYP4F3, VPS4B, KCTD20, PDLIM5, APLP2, HCST, RBM26, FBXO33, PNRC2, EIF5A, LY86, BIRC3, ATP5PB, CAPNS1, RBM5, COX7A2, DYNLT1, GBP1, PPP1R18, EIF3F, SLC30A1, RBM42, PABPC4, MEF2C, DCP2, ENPP2, METRNL, ETS2, RAB8B, MPPE1, PELI1, HEXB, WASHC4, TMEM147, GBP5, RSL1D1, LYAR, ANP32A, KHDRBS1, MED15, ATP13A3, DENND3, SARAF, PSMB9, SRP54, IDH3G, CCDC107, CFD, CXCL2, SRPK1, ARRDC3, PANK3, SLC40A1, SLC6A6, SRSF11, PRMT1, IFT20, MALT1, TMEM70, KCTD12, COXFA4, PSAP, TTYH3, CCT6A, H2AZ1, CLEC5A, GSN, MPHOSPH6, FIBP, HELZ, FLOT2, RNASE6, ADIPOR1, TNF, PDXK, HNRNPD, WDFY1, TREM1, XRCC6, METTL9, HSPD1, PBRM1, NR4A1, PDPK1, LRRFIP1, UBXN1, RAN, MAFG, ETV6, UCP2, CCDC6, IST1, SIN3A, LILRB4, UVRAG, PHACTR4, DOK3, FNIP1, PARP12, SPOP, HLA-C, TMEM131, GK, TMPO, SHTN1, SAMD9L, TOR1B, HHEX, NDUFB4, RILPL2, SDHD, TRIM69, PHACTR1, EIF4E3, ATG12, TUBB6, MAGOH, MRC1, RAB5B, POLR2E, ANXA2R, DCUN1D1, WDFY2, RIN2, PLXNB2, LMO4, CYBA, PFDN5, OSBPL9, ORAI2, PLEKHB2, NDEL1, STT3B, RBM8A, GM2A, ADRM1, BTG1, PNPT1, COTL1, COPE, GNAI3, EDF1, CHMP2A, VPS13C, IPMK, CRBN, GHITM, ST3GAL5, EIF6, SSR3, FLNA, AP1S2, TGFBR1, ARHGEF40, DNAJB14, N4BP2L1, ATP5F1B, ECH1, PGLS, ITPRIP, HLA-A, PI4K2B, CRLS1, SIDT2, POLR2K, HNRNPL, ATP5MG, RSBN1, ARHGAP18, PSMD1, RAP1A, TNKS2, IPO7, SNX9, CSNK1A1, QSOX1, HSPA5, BECN1, CD2AP, RASA2, OGFR, VDAC1, EIF5, LIMS1, ANKRD22, DNAJA1, STK4, RESF1, PMAIP1, ESYT2, SF3B1, EIF1AX, HIPK2, TLR2, LMO2, HSPA1B, PFKFB3, PTPN12, PGD, GGNBP2, STARD4, HK1, HNRNPM, CNP, TMEM109, CREB5, KIDINS220, SMG7, CXCL8, CSNK2B, DOCK5, FCGR3B, TAF1D, GSR, ADA2, LST1, SFT2D1, PRNP, UBE2D3, NDUFA11, TMEM33, ANAPC11, ZYX, UQCRFS1, APEX1, IRAG2, ILF3, FCGR2B, MLEC, MORF4L2, IGF2BP2, EMB, NPC2, AVPI1, C5AR1, NARF, ITM2B, TGFB1, RBPJ, AHSA1, TENT4A, AP1B1, UBE2Z, ABTB1, APOBEC3A, PPP2R2A, PSMB5, CREBRF, DOCK4, BRK1, DDX3X, TENT5A, BRD2, RETN, GSK3B, ABI1, UQCRH, GSPT1, TPI1, NFKBIZ, DCTN6, RAD23A, TBXAS1, LYZ, SLC44A1, ALCAM, PDCD10, GASK1B, RANBP2, ADGRE1, ZDHHC18, FTL, SULF2, STAT3, GADD45B, TBCA, NDUFS8, SF3B5, DNAJC1, CCR1, CCNDBP1, NFE2L2, CDC37, GNA15, SRSF9, FRAT2, TMX4, UBE2W, RAD23B, MX1, MAP3K20, SETD2, FRY, MAFF, STK10, PSIP1, EIF3J, KDELR2, MGAT2, SCIMP, KDM3B, COMMD7, DOCK10, ZC3HAV1, HECA, GNL3, TBC1D9, XPO6, PSMG2, TUT7, WDFY3, SIRPB1, CEP170, STX11, IFIT1, STAT1, HLA-DRA, MPG, CUL3, CHMP3, CHD2, SERPINA1, RHOU, CCT4, TES, OAS2, RAB34, OGDH, CYLD, ANXA11, IFIT3, CD69, CAPZA1, OLR1, NCOA3, COX4I1, SBNO2, MLF2, NR4A3, MBOAT7, STOML2, PDIA4, CD93, NADK, ERCC1, RSAD2, SRGAP2, HIPK1, CPNE1, TCF12, NSD3, SOS2, ELF2, TLE4, FBP1, CSRNP1, HEBP2, MYADM, PTPN2, PPIL4, MPEG1, LRRC41, SLC31A2, SERF2, CCL4, NKTR, SULT1B1, UBN1, FGFR1OP2, RIGI, SRSF7, SEC62, ZNF638, GSTO1, LAPTM5, GCC2, GLTP, LCORL, FCGR1A, TPM4, RC3H1, SCPEP1, FCN1, FBXO6, COP1, NAA20, NQO2, OASL, CXCR2, KLF9, MYDGF, CTNNBL1, PATL1, LCP1, CITED2, ARL4C, CDC42EP3, SYF2, PEF1, CST7, CD163, DGUOK, PPP1R15A, RNPEP, MAN1A2, SOD1, CTSD, PDIA3, EP300, IRF7, SBF2, TNFRSF10D, TFE3, CMTM6, CHORDC1, CLNS1A, TIMP2, RBBP6, IQGAP2, LYST, CMIP, VCL, MGST3, DYNLT3, PRDM1, ARL6IP4, SP1, FXYD5, TOPORS, CAMTA1, PDCL3, CIB1, ROCK1, SAMD4A, SSR4, LAIR1, DENND1B, NFKBIA, HAX1, CCL5, PPP2CB, EPSTI1, TRIB1, TNIP2, HNRNPC, MSL1, ATF6, ANXA4, NCOR1, KLF7, TMF1, SELENOK, MYOF, TYROBP, IER3, PARP9, SNRPD3, ATP6V0B, MRPL41, PPM1F, ERI1, C6orf62, GFPT1, FAU, GSTP1, YTHDF3, BAZ2B, UQCRC2, SERINC1, CIITA, ATG16L2, DCUN1D3, C1QBP, ZNF518A, AGPAT3, UBXN7, MPDU1, GABARAP, CASP4, USP34, ANXA1, SERINC3, SND1, SUGT1, BLVRA, EFHD2, CDS2, ZNF106, UBB, MAF1, NECTIN2, ANXA2, UVSSA, CMPK1, BAZ2A, RBM25, RAB5C, TMED10, NDUFB8, USP3, NRIP1, DNAJC10, ATP6AP2, PLEKHG2, GAB2, SNRPF, WBP2, CFLAR, TMCC3, BAG1, ASH1L, PSMB3, SERPING1, OTUD4, BCLAF1, CTDSP1, OGA, STX7, EGR1, IRF2BP2, SEC24D, PPP3R1, ADAR, PFKL, ISCA1, TTC19, TBC1D15, GUK1, MBNL2, DPP7, ELK3, ATP5F1D, CPEB4, BRD4, MAF, RGL1, ELL2, ARID4B, CRK, QPCT, FKBP1A, HLA-DPA1, JUN, VDAC2, WDR11, SPART, ORMDL2, HCFC1, HSD17B4, DNAJC8, CHPT1, TECPR2, PLAAT3, NUAK2, UGP2, SLIRP, RAB7A, GNAI2, PSMD8, NDUFA9, GNB4, PTAFR, MARK2, CACYBP, TRIM56, RSF1, TCF4, RELB, LFNG, TRIM28, SYAP1, SLC7A7, GCA, KPNA2, SMAD3, GRINA, F13A1, CREB3L2, MECP2, ATF4, DUSP5, SNRPD1, CPQ, HSD17B11, MMADHC, GPAT3, MBD2, DNM1L, NCF1, CD9, LPXN, ZNF652, PSMC4, TPP1, FGD2, PAPOLA, JOSD2, SRSF5, PPT1, COX7B, BBLN, RAB5A, CYC1, ATP5MC1, CST3, IL2RG, CAP1, CASP1, OSGIN2, INSIG1, SLC2A3, DCN, ANKRD10, HNRNPH3, SIPA1L2, DNTTIP2, SEM1, ARHGAP27, NDUFB9, OTOF, DNAJC7, JDP2, KRT10, TLN1, JUND, TIMM17A, ZFAND2A, ITPA, HES4, ATP2B1, VMP1, GLIPR1, CDKN1B, TRMT6, STX4, TMEM160, CIAO2B, MAPRE1, SP100, PRPF38B, RAB1A, DYNC1LI1, EIF2S2, ENO1, MRPL54, RAC2, CPNE8, GADD45GIP1, DYNLRB1, UBE2H, CCDC50, SUMO3, ILK, EGR2, DDOST, HNMT, PLAAT4, IL1RAP, RNF166, GNG5, CD47, PPA1, ASAH1, CTSS, NDUFS5, YPEL3, CSNK2A2, HNRNPH2, CELF1, H3-3A, CHCHD10, PLXND1, APBB1IP, MMP9, ACO2, CDKN1C, TSPO, FYB1, NENF, DR1, PHPT1, PHLDA1, ATG3, MRPS5, BAG3, MCTP2, VNN2, REPS2, KCTD5, SLC1A5, PDLIM7, ARMCX6, AP2S1, RUNX1, PPP4C, IDO1, ID2, UBE2A, NCKAP5L, WIPF2, MED13L, FNIP2, TXLNA, KCNJ2, IER5, HBA1, IRAK1, ETFA, CYBC1, GOLT1B, EAPP, RABAC1, MXD1, CHCHD7, PSMD7, SLCO3A1, COMT, DAZAP1, CTSB, EIF3L, ASGR1, COPZ1, PSMD14, CTSH, USP36, S100A9, FDX1, SAFB, CDC42EP2, CSK, CEP63, IFI44L, S100A10, SLC39A1, HNRNPR, WAS, KDM5A, NDUFB6, FTH1, KLHL6, CKS2, ATOX1, CSGALNACT2, RUFY3, CTSA, CD44, POLR1F, MGAM, CKLF, ITPRIPL2, ADAM10, GLUD1, PPP4R1, PDE4D, IRAK2, TSNAX, CORO1A, FAM241A, CD52, UBE2S, C3AR1, CXCL10, CAMLG, TLR8, LYN, SERP1, SSR2, APRT, TGOLN2, INTS6, PXK, NDUFC2, ADD3, KIAA0930, CHCHD2, ARHGAP9, ARL6IP1, TP53INP1, SRGN, PNISR, TYK2, SNRPD2, C1orf122, GPR27, R3HDM4, KDM7A, IL18, CTBS, LAMTOR2, TBL1XR1, SOCS3, NIBAN1, CALM1, ARHGDIA, GBP4, PSMA1, MMP25, ADAM17, NSD1, RACK1, PDE7A, CCT5, TOP1, ARLN, USB1, IL15, C11orf58, CD46, FKBP4, BNIP3L, VASP, NSFL1C, HNRNPDL, UBE2Q2, ZBTB43, TMEM167A, CD300E, COX6A1, LATS2, PIKFYVE, FMR1, OSBPL11, PSMD3, ALPL, XAF1, RGS18, HP1BP3, RP2, SOCS1, TUBA1B, RNF181, AGPAT2, CTBP2, SRSF2, GPI, EHD1, BOD1L1, HSPE1, SLC7A5, COL3A1, WDR82, SHKBP1, MIS18BP1, ARL5B, EEF1B2, PTGS2, CCNY, PLIN2, AP3D1, GNPDA1, IKZF1, SLAMF7, TXNIP, CSF3R, ERP29, DOCK2, HERC5
